Paper: PMC5260452
Source: Rummagene, which extracts columns of genes from supplementary tables. Genes are given as human symbols even where the study used another organism, and not in the table's order.

Column: CEJU-69-00871.nxml--TLR_Family
Caption: (TLR1, TLR2, TLR6, and TLR10), TLR3, TLR4, TLR5, and TLR9 (TLR7, TLR8, and TLR9) (**Table 1**)  General description of Human's TLRs members, family and their chromosomal locationTLR14q324p14TLR3TLR4TLR5TLR7TLR8TLR9
Genes (7): TLR10 TLR2 TLR3 TLR4 TLR5 TLR6 TLR9

Column: CEJU-69-00871.nxml--TLR_Member
Genes (7): TLR1 TLR3 TLR4 TLR5 TLR7 TLR8 TLR9
